Paper: PMC3769381
Gene lists read by software from the paper's tables and supplementary files (Rummagene). Names were converted to human gene symbols, whatever the organism studied; row order is not kept.

Column: pone.0073938.s009.xls-Park-Gene_Symbol
Caption: extracted three signatures for the early detection of hepatocarcinogenicity in mice from the literature (**Table S4**)  Published mRNA signatures for the detection of hepatocarcinogenicity in mice. The Excel sheets contain the Affymetrix IDs of published signatures for the toxicogenomics-based detection of carcinogens in mouse liver. If possible the corresponding gene symbol, EntrezGene ID and description are provided for each probeset. For signatures which were not derived from an Affymetrix platform, the original probeset IDs are listed in an additional column.(XLS)  Click here for additional data file
Genes (58): AAAS, AEN, BAX, BCL2L1, BTG2, CBR1, CCNG1, CDKN1A, DDIAS, DDIT4L, DGLUCY, EDA2R, EFNA3, EMP2, ENC1, EPHX1, EXOC4, FAM110A, FBXW9, GDF15, GRIA3, GRINA, GTSE1, IGFALS, LY6E, LZIC, MAP3K20, MBL2, MDM2, MYBL1, NFE2L2, NOTCH1, NQO1, NUDCD2, NUDT7, PHLDA3, PLK2, POLK, PSMF1, PSRC1, RHBDF2, RIPK4, SELENBP1, SERPINF1, SESN2, SLC15A5, SNTG2, ST3GAL4, SUGCT, SULF2, TMEM43, TNFRSF10A, TP53INP1, TUBB4B, TUBB6, VCAM1, WWOX, ZMAT3
